Paper: PMC2896390
Source: Rummagene, which extracts columns of genes from supplementary tables. Genes are given as human symbols even where the study used another organism, and not in the table's order.

Column: pone.0011417.s006.xls-Sheet1-Unnamed_8
Caption: findings were a total of 123 common small-scale CNVRs (frequency >1.0%) and 2,493 genes (**Table S3**)  Result of aggregated small-scale copy number variation regions in Korean HapMap individuals (n = 79).(0.26 MB XLS)  Click here for additional data file
Genes (409): ABCA4, ABHD17C, ABLIM2, ABR, ACE, ACO2, ACOX2, ACSBG1, ACSM2A, ACSS3, ADAMTS2, ADGRG5, ADGRL3, AKNA, AKNAD1, AMER3, ANKRD40, ANKRD6, ANO1, ANTXRL, ARIH1, ARMC9, ARPP21, ASCC3, ASS1, ATOH8, ATP2A3, ATP6V1C2, ATP8B4, AUTS2, B4GALNT3, BBS9, BCAR1, BCHE, BCKDHB, BCL2, BICRA, BOK, C16orf89, C6, C8orf34, CACNA1A, CACNA1B, CACNA1D, CACNA1I, CACNA2D1, CAMK2B, CAMKV, CAMTA1, CAPZB, CARD10, CARD11, CARHSP1, CASD1, CASR, CASZ1, CATSPER2, CBS, CBY2, CCDC91, CCL17, CD109, CD200R1, CD320, CDH4, CDK13, CELF5, CENPU, CEP128, CERCAM, CFHR4, CHD5, CHST5, CHSY1, CLPTM1L, CLTCL1, CMIP, CNTN4, CNTN5, CNTNAP2, COL23A1, COL5A1, COL6A1, COLEC12, CRACD, CSMD1, CTBP2, CTNNA2, CTNNA3, CTNND2, CYB5R3, CYP26B1, CYP4F2, DACH1, DCC, DCHS1, DDAH1, DEFB131A, DHX34, DHX37, DLG2, DLGAP1, DNAH11, DNAJB6, DOCK4, DOCK7, DOK6, DPP4, DPP6, DPY19L2, DPYD, DRC7, DTWD2, EDAR, EFHD1, ELFN2, ELN, ELP3, EN1, EN2, EPB41L4A, EPG5, EPHA3, EPHA7, ERBB4, EVI5, EYA1, EYS, FAM174A, FAM20C, FBLN1, FGF12, FGF14, FIBCD1, FOSB, FOXA3, FOXF1, FRMD6, FSHR, FSTL5, GALNT2, GALNTL6, GAS6, GBA3, GBX2, GDF7, GFAP, GFM2, GLIS1, GNG7, GOLGA8A, GPR26, GPX7, GREB1L, GRIA4, GRIK1, GUCY1A2, HAAO, HDAC11, HDAC9, HEATR1, HHIPL1, HNF4G, HTR3E, IFNA4, IGDCC3, IL17RA, IMMP2L, IMPDH1, INPP4B, IQSEC1, IQSEC3, IRX1, IRX4, ITFG1, ITPR2, KCNB2, KCNC1, KCND2, KCNF1, KCNG2, KCNH6, KCNN1, KCNQ1, KCTD15, KDM4B, KIAA0930, KIF13B, KRT76, KSR2, LATS2, LCA5, LDB3, LHFPL3, LHPP, LILRA3, LILRA6, LIN9, LINGO2, LMX1B, LPCAT1, LRFN5, LRRC69, LTBP2, LY6E, MACROD2, MAD1L1, MAGI2, MAN2B2, MAP3K7CL, MAPK4, MEFV, MGAM, MGAT5B, MPC1, MPDZ, MPPED1, MSH6, MSR1, MUC4, MVB12A, MVB12B, MVK, MYL10, MYOM2, NAALADL2, NACC2, NBAS, NCALD, NCKAP5, NCOR2, NCS1, NDST1, NECTIN1, NEURL1B, NFATC1, NKAIN2, NKAIN3, NKX1-2, NKX3-2, NME7, NOTCH3, NOVA1, NPHP4, NRP1, NRXN1, NSMCE2, NTNG2, NXN, NXPE2, OLFM3, OR2J2, OR52E4, OSBPL5, P2RY2, PAK4, PALD1, PANX1, PAPLN, PARD3, PBX1, PCDH17, PCDH7, PCLO, PDLIM2, PDLIM5, PEMT, PEPD, PEX14, PFKFB3, PHF21B, PINX1, PKN2, PLEKHA7, PLEKHF1, PLXNA1, PLXND1, PMEPA1, PNPLA5, PODN, POLR1E, POMZP3, POU6F2, PPFIA2, PPL, PRB2, PRDM16, PRELID3A, PRKG1, PRKN, PRR16, PRRX2, PRXL2A, PTN, PTPRD, PTPRK, PTPRN2, PYROXD2, QTGAL, RABGAP1L, RALGAPA1, RAP1GAP, RASA3, RASGEF1A, RBCK1, RBFOX1, RBM19, RBPMS, RDH16, RGL1, RGMA, RGS20, RGS7BP, RHOBTB2, RIMBP2, RIMS2, RIN3, ROBO1, RPA1, RPL3, RTN1, RUNX1T1, RXRA, RYR2, RYR3, SBF2, SCHIP1, SCUBE1, SDC4, SDK1, SDK2, SERHL2, SFMBT1, SGCZ, SH3RF3, SH3YL1, SHANK2, SHANK3, SIGLEC1, SIX3, SKA1, SLC18A1, SLC1A1, SLC25A17, SLC26A5, SLC2A12, SLC45A4, SLC6A19, SLCO1B3-SLCO1B7, SMAD3, SMARCA2, SMARCA4, SMCO2, SMR3A, SNRPN, SNX8, SOCS3, SORCS2, SPAG16, SPARC, SRBD1, STAMBP, STK10, SUGCT, SULT2A1, SYT1, TACC2, TAF4, TAFA5, TBC1D16, TBC1D23, TBCA, TEAD4, TEKT4, THRA, THSD7A, TIAM1, TKT, TMEM108, TNIK, TNK2, TOM1, TPD52L1, TRDN, TRHDE, TRIB2, TSKU, TSPEAR, TSPOAP1, TTC28, TTLL1, TUSC3, UBASH3B, UBR3, ULK4, VGLL3, VPS13B, VSNL1, WNK2, WNT11, XIRP2, ZFP64, ZFYVE28, ZNF468, ZNF611, ZNF683, ZNF737, ZNF804A, ZNF83
